Source: Rummagene, which extracts columns of genes from supplementary tables. Genes are given as human symbols even where the study used another organism, and not in the table's order.

Genes (9): CDKAL1, DGKB, GLIS3, HNF1B, IDE, KCNQ1, PAX4, SLC30A8, UBE2E2
Column: nutrients-14-03222.nxml--Covariates
Caption: they were rs7631705_UBE2E2, rs35612982_CDKAL1, rs2191349_ DGKB, rs61160304_PAX4, rs13266634_SLC30A8, rs7034200_GLIS3, rs10811661_CDKN2A/B, rs12764758_IDE, rs60808706_KCNQ1, and rs11651052_HNF1B (**Table 3**)  Characteristics of genetic variants selected for their interactions by generalized multifactor dimensionality reductionUBE2E2CDKAL1DGKBPAX4SLC30A8GLIS3CDKN2A/BIDEKCNQ1HNF1B

Paper: PMC9370736
